Paper: PMC8594857
Source: Rummagene, which extracts columns of genes from supplementary tables. Genes are given as human symbols even where the study used another organism, and not in the table's order.

Column: NIHMS1714155-supplement-Figure_2_Source_Data.xlsx-d-Nanostring_analysis_of_serial_biopsies_pre_and_post_cabozantinib
Genes (765): A2M, ABCB1, ABCF1, ABL1, ADA, ADORA2A, AGK, AICDA, AIRE, AKT3, ALAS1, ALCAM, AMBP, AMMECR1L, ANP32B, ANXA1, APOE, APP, ARG1, ARG2, ATF1, ATF2, ATG10, ATG12, ATG16L1, ATG5, ATG7, ATM, AXL, BAGE, BATF, BAX, BCL10, BCL2, BCL2L1, BCL6, BID, BIRC5, BLK, BLNK, BMI1, BST1, BST2, BTK, BTLA, C1QA, C1QB, C1QBP, C1R, C1S, C2, C3, C3AR1, C4B, C4BPA, C5, C6, C7, C8A, C8B, C8G, C9, CAMP, CARD11, CARD9, CASP1, CASP10, CASP3, CASP8, CC2D1B, CCL1, CCL11, CCL13, CCL14, CCL15, CCL16, CCL17, CCL18, CCL19, CCL2, CCL20, CCL21, CCL22, CCL23, CCL24, CCL25, CCL26, CCL27, CCL28, CCL3, CCL3L1, CCL4, CCL5, CCL7, CCL8, CCND3, CCR1, CCR2, CCR3, CCR4, CCR5, CCR6, CCR7, CCR9, CCRL2, CD14, CD160, CD163, CD164, CD180, CD19, CD1A, CD1B, CD1C, CD1D, CD1E, CD2, CD200, CD207, CD209, CD22, CD24, CD244, CD247, CD27, CD274, CD276, CD28, CD33, CD34, CD36, CD37, CD38, CD3D, CD3E, CD3G, CD4, CD40, CD40LG, CD44, CD46, CD47, CD48, CD5, CD53, CD55, CD58, CD59, CD6, CD63, CD68, CD7, CD70, CD74, CD79A, CD79B, CD80, CD81, CD83, CD84, CD86, CD8A, CD8B, CD9, CD96, CD99, CDH1, CDH5, CDK1, CDKN1A, CEACAM1, CEACAM6, CEACAM8, CEBPB, CFB, CFD, CFI, CFP, CHIT1, CHUK, CKLF, CLEC4A, CLEC4C, CLEC5A, CLEC6A, CLEC7A, CLU, CMA1, CMKLR1, CNOT10, CNOT4, COG7, COL3A1, COLEC12, CR1, CR2, CREB1, CREB5, CREBBP, CRP, CSF1, CSF1R, CSF2, CSF2RB, CSF3, CSF3R, CT45A1, CTAG1B, CTAGE1, CTCFL, CTLA4, CTSG, CTSH, CTSL, CTSS, CTSW, CX3CL1, CX3CR1, CXCL1, CXCL10, CXCL11, CXCL12, CXCL13, CXCL14, CXCL16, CXCL2, CXCL3, CXCL5, CXCL6, CXCL8, CXCL9, CXCR1, CXCR2, CXCR3, CXCR4, CXCR5, CXCR6, CYBB, CYFIP2, CYLD, DDX43, DDX50, DEFB1, DHX16, DMBT1, DNAJC14, DOCK9, DPP4, DUSP4, DUSP6, EBI3, ECSIT, EDC3, EGR1, EGR2, EIF2B4, ELANE, ELK1, ENG, ENTPD1, EOMES, EP300, EPCAM, ERCC3, ETS1, EWSR1, F12, F13A1, F2RL1, FADD, FAS, FCER1A, FCER1G, FCER2, FCF1, FCGR1A, FCGR2A, FCGR2B, FCGR3A, FEZ1, FLT3, FLT3LG, FN1, FOS, FOXJ1, FOXP3, FPR2, FUT5, FUT7, FYN, G6PD, GAGE1, GATA3, GNLY, GPATCH3, GPI, GTF3C1, GUSB, GZMA, GZMB, GZMH, GZMK, GZMM, HAMP, HAVCR2, HCK, HDAC3, HLA-A, HLA-B, HLA-C, HLA-DMA, HLA-DMB, HLA-DOB, HLA-DPA1, HLA-DPB1, HLA-DQA1, HLA-DQB1, HLA-DRA, HLA-DRB3, HLA-DRB4, HLA-E, HLA-G, HMGB1, HPRT1, HRAS, HSD11B1, ICAM1, ICAM2, ICAM3, ICAM4, ICOS, ICOSLG, IDO1, IFI16, IFI27, IFI35, IFIH1, IFIT1, IFIT2, IFITM1, IFITM2, IFNA1, IFNA17, IFNA2, IFNA7, IFNA8, IFNAR1, IFNAR2, IFNB1, IFNG, IFNGR1, IFNL1, IFNL2, IGF1R, IGF2R, IGLL1, IKBKB, IKBKE, IKBKG, IL10, IL10RA, IL11, IL11RA, IL12A, IL12B, IL12RB1, IL12RB2, IL13, IL13RA1, IL13RA2, IL15, IL15RA, IL16, IL17A, IL17B, IL17F, IL17RA, IL17RB, IL18, IL18R1, IL18RAP, IL19, IL1A, IL1B, IL1R1, IL1R2, IL1RAP, IL1RAPL2, IL1RN, IL2, IL21, IL21R, IL22, IL22RA1, IL22RA2, IL23A, IL23R, IL24, IL25, IL26, IL27, IL2RA, IL2RB, IL2RG, IL3, IL32, IL33R, IL34, IL36R, IL3RA, IL4, IL4R, IL5, IL5RA, IL6, IL6R, IL6ST, IL7, IL7R, IL9, ILF3, INPP5D, IRAK1, IRAK2, IRAK4, IRF1, IRF2, IRF3, IRF4, IRF5, IRF7, IRF8, IRGM, ISG15, ISG20, ITCH, ITGA1, ITGA2, ITGA2B, ITGA4, ITGA5, ITGA6, ITGAE, ITGAL, ITGAM, ITGAX, ITGB1, ITGB2, ITGB3, ITGB4, ITK, JAK1, JAK2, JAK3, JAM3, JAML, KIR3DL1, KIR3DL2, KIR3DL3, KIT, KLRB1, KLRC1, KLRC2, KLRD1, KLRF1, KLRG1, KLRK1, LAG3, LAIR2, LAMP1, LAMP2, LAMP3, LBP, LCK, LCN2, LCP1, LGALS3, LIF, LILRA1, LILRA4, LILRA5, LILRB1, LILRB2, LILRB3, LRP1, LRRN3, LTA, LTB, LTBR, LTF, LTK, LY86, LY9, LY96, LYN, MAF, MAGEA1, MAGEA12, MAGEA3, MAGEA4, MAGEB2, MAGEC1, MAGEC2, MAP2K1, MAP2K2, MAP2K4, MAP3K1, MAP3K5, MAP3K7, MAP4K2, MAPK1, MAPK11, MAPK14, MAPK3, MAPK8, MAPKAPK2, MARCO, MASP1, MASP2, MAVS, MBL2, MCAM, MEF2C, MEFV, MERTK, MFGE8, MICA, MICB, MIF, MME, MNX1, MPPED1, MR1, MRC1, MRPS5, MS4A1, MS4A2, MSR1, MST1R, MTMR14, MUC1, MX1, MYD88, NCAM1, NCF4, NCR1, NEFL, NFATC1, NFATC2, NFATC3, NFATC4, NFKB1, NFKB2, NFKBIA, NLRC5, NLRP3, NOD1, NOD2, NOL7, NOS2, NOTCH1, NRP1, NT5E, NUBP1, NUP107, OAS3, OSM, PASD1, PAX5, PBK, PDCD1, PDCD1LG2, PDGFC, PDGFRB, PECAM1, PIK3CD, PIK3CG, PIN1, PLA2G1B, PLA2G6, PLAU, PLAUR, PMCH, PNMA1, POLR1G, POLR2A, POU2AF1, POU2F2, PPARG, PPBP, PPIA, PRAME, PRF1, PRG2, PRKCD, PRKCE, PRM1, PRPF38A, PSEN1, PSEN2, PSMB10, PSMB7, PSMB8, PSMB9, PSMD7, PTGDR2, PTGS2, PTPRC, PVR, PYCARD, RAG1, REL, RELA, RELB, REPS1, RIGI, RIPK2, ROPN1, RORA, RORC, RPS6, RRAD, RUNX1, RUNX3, S100A12, S100A7, S100A8, S100B, SAA1, SAP130, SBNO2, SDHA, SELE, SELL, SELPLG, SEMG1, SERPINB2, SERPING1, SF3A3, SH2B2, SH2D1A, SH2D1B, SIGIRR, SIGLEC1, SLAMF1, SLAMF6, SLAMF7, SLC11A1, SMAD2, SMAD3, SMPD3, SOCS1, SPA17, SPACA3, SPANXB1, SPINK5, SPN, SPO11, SPP1, SSX1, SSX4, ST6GAL1, STAT1, STAT2, STAT3, STAT4, STAT5B, STAT6, SYCP1, SYK, SYT17, TAB1, TAL1, TANK, TAP1, TAP2, TAPBP, TARP, TBK1, TBP, TBX21, TCF7, TFE3, TFEB, TFRC, TGFB1, TGFB2, THBD, THBS1, THY1, TICAM1, TICAM2, TIGIT, TIRAP, TLK2, TLR1, TLR10, TLR2, TLR3, TLR4, TLR5, TLR6, TLR7, TLR8, TLR9, TMEFF2, TMUB2, TNF, TNFAIP3, TNFRSF10B, TNFRSF10C, TNFRSF11A, TNFRSF11B, TNFRSF12A, TNFRSF13B, TNFRSF13C, TNFRSF14, TNFRSF17, TNFRSF18, TNFRSF1A, TNFRSF1B, TNFRSF4, TNFRSF8, TNFRSF9, TNFSF10, TNFSF11, TNFSF12, TNFSF13, TNFSF13B, TNFSF14, TNFSF15, TNFSF18, TNFSF4, TNFSF8, TOLLIP, TP53, TPSAB1, TPTE, TRAF2, TRAF3, TRAF6, TREM1, TREM2, TRIM39, TTK, TUBB, TXK, TXNIP, TYK2, UBC, ULBP2, USP39, USP9Y, VCAM1, VEGFA, VEGFC, XCL2, XCR1, YTHDF2, ZAP70, ZC3H14, ZKSCAN5, ZNF143, ZNF205, ZNF346

Column: NIHMS1714155-supplement-Extended_Data_Figure_2_Source_Data.xlsx-Sheet1-Multi-sample_multi-assay_correlations_for_two_patients
Genes (14): CCR7, CD19, CD4, CD8A, CD8B, FOXP3, GZMA, GZMB, GZMH, GZMK, GZMM, IFNG, IL2, PDCD1
